Paper: PMC11067540
Source: Rummagene, which extracts columns of genes from supplementary tables. Genes are given as human symbols even where the study used another organism, and not in the table's order.

Column: mmc1.docx-1-Table_S2_The_list_of_128_breast_cancer-related_genes_in_the_NGS_panel
Genes (16): NTHL1, RAD51, ABL1, BRIP1, FANCD2, RET, MSH6, ERBB2, GNA11, FGFR2, MDM2, JAK1, PDGFRB, TERT, ATRX, CDKN2B

Column: mmc1.docx-1-Table_S2_The_list_of_128_breast_cancer-related_genes_in_the_NGS_panel_1
Genes (16): AKT1, FGFR3, FANCE, NTRK1, CHD1, B2M, MDM4, TP53, ROS1, RAD51B, JAK2, ERCC2, GNAQ, MTOR, CCND1, PIK3CA

Column: mmc1.docx-1-Table_S2_The_list_of_128_breast_cancer-related_genes_in_the_NGS_panel_2
Genes (16): RAD51C, CHEK1, ESR1, CD274, PMS2, GNAS, KDR, FH, FANCI, BAP1, MUTYH, ALK, TP53BP1, MET, SDHB, NTRK2

Column: mmc1.docx-1-Table_S2_The_list_of_128_breast_cancer-related_genes_in_the_NGS_panel_3
Genes (16): SDHC, AR, CDC73, EZH2, HDAC2, RAD51D, KIT, BARD1, NBN, TSC1, NTRK3, MITF, CHEK2, POLD1, FANCL, FLCN

Column: mmc1.docx-1-Table_S2_The_list_of_128_breast_cancer-related_genes_in_the_NGS_panel_4
Genes (16): KRAS, NF1, FGF19, HOXB13, BLM, POLE, FLT1, MLH1, ARAF, RAD54L, TSC2, DDR2, PALB2, CDK12, ABRAXAS1, SDHD

Column: mmc1.docx-1-Table_S2_The_list_of_128_breast_cancer-related_genes_in_the_NGS_panel_5
Genes (16): MLH3, PARP1, BRAF, CDK4, MAP2K1, ARID1A, SMO, RAF1, NF2, FGF3, FLT3, HRAS, VEGFA, FANCA, DNMT3A, PPP2R2A

Column: mmc1.docx-1-Table_S2_The_list_of_128_breast_cancer-related_genes_in_the_NGS_panel_6
Genes (16): PTEN, VHL, RB1, ATM, MAP2K2, MRE11, FGF4, EGFR, SRC, BRCA1, FLT4, NRAS, CDK6, IDH1, PBRM1, FANCB

Column: mmc1.docx-1-Table_S2_The_list_of_128_breast_cancer-related_genes_in_the_NGS_panel_7
Genes (16): IDH2, STK11, WRN, CDKN2A, RECQL4, ATR, FANCC, NRG1, GEN1, MSH2, MDC1, RAD50, PDGFRA, FGFR1, EPCAM, BRCA2
